Paper: PMC9011133
Gene lists read by software from the paper's tables and supplementary files (Rummagene). Names were converted to human gene symbols, whatever the organism studied; row order is not kept.

Column: fvets-09-850935.nxml--Unnamed_0
Caption: the 25 selenoprotein genes were referenced from the study of Zhao et al. (39) (**Table 1**)  Primers used for RT-PCRDIO1DIO2DIO3GPX1GPX2GPX4GPX6SELHSELRSELWSPS2SELISELKSELMSELNTXNRD1TXNRD2TXNRD3
Genes (17): DIO1, DIO2, DIO3, GPX1, GPX2, GPX4, GPX6, MSRB1, SELENOH, SELENOI, SELENOK, SELENOM, SELENON, SEPHS2, TXNRD1, TXNRD2, TXNRD3
